Paper: PMC11735717
Source: Rummagene, which extracts columns of genes from supplementary tables. Genes are given as human symbols even where the study used another organism, and not in the table's order.

Column: 12672_2025_Article_1793.nxml-Table_2-Group
Genes (18): C5, C6, CCL3, C4A, PLAC8, POLR3H, IL22RA1, IL12B, C9, CCL4, TBL1XR1, C2, C7, BBS9, NUCLEOLIN, C3, C12orf57, SUPT20H
